Paper: PMC10617864
Gene lists read by software from the paper's tables and supplementary files (Rummagene). Names were converted to human gene symbols, whatever the organism studied; row order is not kept.

Column: ms9-85-5469-s004.xlsx-C0264408-Gene
Genes (276): IL37 ATRNL1 RAD50 IL5 PPARG PDZD2 FLCN RUNX1 TLE4 NFKBIA ZPBP2 ZBTB38 SPSB1 IPO13 TESPA1 UBQLN4 FBXO6 CRYZ ATP5F1A ADIPOQ TRIM26 PRKCQ SERPINB7 MIF TGFB1 TNFSF4 NOS1 CMA1 ABO RYR2 GGT1 HLA-DRB1 ANKS1B MTOR LPP STS NPS MUC22 TLR4 IL17F SLCO6A1 TRAF3 POLI CD247 IL17A IL9 IL18R1 SCGB1A1 LOC102724197 HLA-DPA1 NPSR1 ZNF432 GSDMB ICAM1 HLA-B SBNO2 STAT5B TIMD4 KIF3A TRPV2 GSDMA PDE7B ATG5 ADCYAP1R1 GSTM1 IRF1 FSTL1 PDCD4 ATXN2 ITPKA RFX1 GSTM2 TBX21 KLHL5 IRF4 ALOX5 GBA3 EEFSEC ADCY2 HLA-DQA1 VDR SMAD3 IL4R PCNA OTULINL IRAG1 PSAP FGFBP2 SLC2A10 DENND1B TRPA1 CCL11 SLC4A4 RORA GSTP1 VEGFA ACAA1 BIRC3 IL2RA FDXR JAZF1 EMSY NFILZ HAVCR1 IL4 MBL2 TRPV4 LRRC32 LMO2 PTPN22 TIMP1 CHIA FEV ZNF365 NFKB1 ADAM33 CTLA4 TSLP OXA1L NQO1 ELSPBP1 CYP11A1 EDN1 OXR1 FCER1G KIAA1958 IL13 D2HGDH IQCJ-SCHIP1 PTPRK ARRDC1 NRG1 GGTLC3 IL33 KIF11 CAMP AXL SPINK5 TBXA2R FLVCR1 MMP12 ORMDL3 IL2 IL33R CRHR2 TNFAIP3 HLX CHI3L1 UBAC2 ABCC4 HPSE2 GLB1 TIMELESS CFTR EHF TLR2 LTA4H BACH2 HMGB1 CYP2R1 IL12B AP1S3 MTHFR HNMT TNF SLC26A3 BCL2 CHRM3 TUBB4B SCGB3A2 TLR1 FOXB1 PCDH1 BOC DAD1 CRHR1 GSTT1 EFHC1 LRP1B LRRC3C ILDR1 ORM1 CTNNA1 SEMA5A BDNF MMP9 AREG GSTK1 IKZF3 CTNNA3 TLR6 FBLN5 GZMB AKR1B1 PHF14 RBM45 CDHR3 CLU NOD2 PPP1R3F ANXA2 SFTPD TSPAN8 CA10 DPP10 IL7 SERPINE2 ABI3BP ITGB8 RAB5B NAT1 STAT6 CCL5 CDH1 HAVCR2 ITGA4 TNFSF14 IFNG CXCL8 CD14 HDAC1 GC ATPAF1 IL10 ELP1 LTA FCER2 CCL20 POSTN KNG1 TET1 TBL1XR1 NAV2 HPGDS NEUROD1 COLEC10 ARG2 DMRT1 SEPTIN8 CLEC16A PKDCC EPHX1 IL1RN ARG1 TNFRSF11A ANTXR1 ACE DEFB1 NDFIP1 IL6 PDGFRA BCL2L13 PC FLG ACSL3 IL38 CHIT1 TRPV1 ADRB2 MICB MYB SCGN NOD1 ATG7 SOCS3 LEPR RAD51B ARHGEF5 CXCR5 TIPE2 ADORA1 NIPAL1 SERPINE1 PRR5L LEP MS4A2
